Gene lists read by software from the paper's tables and supplementary files (Rummagene). Names were converted to human gene symbols, whatever the organism studied; row order is not kept.

Genes (91): ALDH1A1, ANXA3, APBA2, ARG1, BACE2, BATF3, BCAT1, CCR7, CD177, CD19, CD22, CD28, CD40LG, CD8B, CDCA7, CEACAM8, CES1, CLC, CLEC10A, CLEC4D, CLEC4E, COL19A1, CRISP3, CRISPLD2, CTSL, CXCL10, CYP1B1, CYP4F3, DIAPH3, E2F8, EOMES, EPHX2, FCGR2B, FCRL1, FCRL2, FCRL6, FGFBP2, GZMH, HES4, HTR3A, IL1R2, KIF17, KLF4, KLRB1, KLRD1, KLRF1, LCNL1, LRRN3, MAF, MCEMP1, MCM10, MMP8, MPPED2, NELL2, NPDC1, PAX2, PAX5, PBK, PCDH9, PKMYT1, PLXNA4, POU2AF1, PTAFR, PTCRA, PTGDR, PTGIR, QPCT, S1PR5, SCGB3A1, SIX1, SLAMF1, SLC18A2, SLITRK5, SMIM5, SPC25, STEAP4, TCF7L2, TCN1, TDRD1, TFF3, THBS1, TIFAB, TMSB15A, TNFRSF25, TNFRSF4, TPPP3, TRAT1, TREM1, VIPR2, VPREB3, XCL2
Column: 12935_2025_Article_3899.nxml-Table_3-Top_genes

Genes (5): ATXN7L1, MYB, OAZ1, PIK3CG, PTGDS
Column: 12935_2025_3899_MOESM1_ESM.docx-0-5_end

Genes (15): ACTB, CCNG2, DDX5, HMGB1, MAFK, MYO15B, NPEPL1, PTMA, PTP4A1, SF1, SRPK2, SRSF7, ZFAT, ZMYM2, ZNF490
Column: 12935_2025_3899_MOESM1_ESM.docx-0-3_end

Genes (11): ACD, BIRC6, BRD4, CIC, CNTRL, CSF1R, RELN, SUZ12, TNC, TRRAP, ZMIZ1
Column: 12935_2025_3899_MOESM1_ESM.docx-1-Gene

Paper: PMC12278608
